Source: Rummagene, which extracts columns of genes from supplementary tables. Genes are given as human symbols even where the study used another organism, and not in the table's order.

Genes (6): KRT1, TSLP, IL31, JAK2, GAPDH, JAK1
Column: JEX2-4-e70067-s001.pdf-0-Gene

Paper: PMC12183344
